Paper: PMC4829315
Source: Rummagene, which extracts columns of genes from supplementary tables. Genes are given as human symbols even where the study used another organism, and not in the table's order.

Column: krnb-13-02-1110676.nxml--Gene
Caption: to 1. Names of genes that form the filtered stringent list of deregulated genes (**Table 3**)  Stringent list of genes affected by SLC38A4-AS lncRNA truncationCD9CC2D2AMS4A3SEMA3DRORBVAT1L
Genes (6): CC2D2A, SEMA3D, VAT1L, RORB, CD9, MS4A3
